Paper: PMC10826445
Source: Rummagene, which extracts columns of genes from supplementary tables. Genes are given as human symbols even where the study used another organism, and not in the table's order.

Column: JCMM-28-e18017-s002.xlsx-RNA-seq_analysis_data-Table_SI_RNA-seq_analysis_data
Genes (717): NKD1 SERPINI1 PTPRU MFAP4 FGF2 HSD17B2 TMEM278 B3GALT4 CDH7 ALDH5A1 SPSB2 GDA ADRB1 LYRM4 C9orf78 TIMP1 PRG2 ORM2 PLEKHB1 PAPSS2 WBP11 CCNB3 IL12A SCCPDH CPB2 MICU3 EGR1 MGAT4A ADAMTSL4 MSMO1 ITGA2 HCN1 SMIM31 DACH2 APOC1 PRMT3 HTRA1 TVP23C-CDRT4 PWWP3B EGFL8 NAB2 MCFD2 MYH3 PRG4 SLC25A25 KIAA1614 SLC22A15 NPM2 RNF103 DOK7 BTBD19 DOK6 CDH10 PPP1R9B ADPRHL1 METTL24 VAMP7 ZMYND15 PAQR9 IL17RD LOC122455342 C1QTNF12 DSC2 CORO6 KLHL29 SPX SAP25 TMEM129 TMEM200A PRRG2 ANGPTL8 SLC25A18 NXPH4 CSF3R ATF3 TCIM UNC5CL TMEM265 SLC16A6 COLGALT2 HDGFL2 NPW LIPG GADD45G DNAH17 PLA2G4B SCGN CYP3A7 KCTD18 LIF ZNF596 HS3ST5 ATP2B2 FBN1 TRHDE NIPSNAP3A GPAM NEURL1B PLA2G15 LRATD2 PRR18 CGA CHST14 NEK11 NPIPB12 FKBP9 JOSD2 POLR3G HAL ID2 AK3 NPAS1 CTXND1 CNIH1 SEMA3E NPIPA9 TRIB1 GAB2 APBA1 ORM1 AMIGO2 TIPE3 B3GAT2 CARMIL2 MIGA1 ISCA1 SULT1E1 RAB2B HS6ST2 RUNX2 PCDH7 PCDHGB5 SEC16B LPAR3 SULT1A3 STC2 FZD4 CXCR5 CRACD SLC7A5 SPIRE1 PCSK9 GCC1 ZNF624 KIF21B MPZL3 TMPRSS9 KITLG ABCA5 DNAI4 CDK19 KIF7 SPAG1 FGB ANKS4B SYT17 RPP25L IL4R WSB2 FETUB MBNL2 RASSF10 C17orf58 CREBL2 CD14 UGT1A1 GALNT13 KIF1C DNAJC25-GNG10 SERPINB8 INSIG1 IGFBP4 KRT17 CD55 ARSB ANKRD13D NBN SCN1A LPIN1 TMED6 ZBTB42 RFX6 TOMM6 MMP16 SLC23A2 INPP5A FXYD1 TMEM52 SIM1 SYT12 CCDC163 GTF2H3 FREM1 RPL22L1 MYO16 FRMPD1 TMEFF1 ADAMTS9 FRRS1L PRDX4 ABCA2 SMIM32 UGT2B10 ERLIN2 ZSWIM5 IGFBP1 ZNF616 CREB3L2 ADGRL3 MTARC2 DNAH6 MST1 KRT23 HAS2 HTATIP2 TF IER5L SNCA TSC22D1 FOXP4 TCTA HPGD EPB41L4B F12 SH3RF3 SOX12 MMD PTPRQ DCTPP1 SCARA3 NECAB1 PCYT1B MYORG GADD45B HJV WWC2 SETBP1 NLRP1 LCNL1 TRIM6 NUTM2D FNDC10 SLC25A27 C6 FBLN5 HOXD1 ALB PDK1 USP11 FBXO4 SYNE3 DHFR2 HAUS2 OPN3 MPZL2 PLPPR1 PHYH USP27X TMEM243 TNFRSF11A DEFB1 NAALADL2 ALS2CL PSKH1 ZCCHC3 HHLA2 ZNF664 R3HCC1 EHBP1 SOWAHB TESC ERV3-1 CCND2 TANC2 UGT2B15 CACNG4 MAPK6 DCAF6 RIMKLA MMP15 GCH1 HKDC1 SH3BP2 PTCH1 SERPINA7 ALDH9A1 ALDH1B1 UBAP1L PPP2R5D GGT5 NUDT4B AKAP3 MAP2 TRIM15 TGFB3 TM4SF1 GLCCI1 CDH6 PIK3AP1 GLE1 ZDHHC11B RAD50 C17orf113 FAT4 SYT8 NT5E TMPRSS6 ID1 GPR160 COX14 ZBTB12 NHLRC1 TUBB3 SLCO2A1 GPT TMEM97 IFT172 SUSD4 CXCL8 CCDC80 RAD23A SLC35F5 VN1R1 C11orf71 RADX VWA5B2 CANT1 HLA-F FABP5 KRABD2 UHMK1 GATA6 OSR1 NRXN3 EML6 POU2AF1 SCN2B RASGEF1B BORCS7 MVD KCTD17 FERMT3 MAML3 EIF3F GASK1B NTS PLK3 FAT1 HCAR3 SLC39A4 LDHA DAB2 FMC1 AADAC SLC38A3 RORA REEP6 ITPRIPL2 EGLN3 MORC4 SLC6A9 MEX3D CLDN14 BCKDHA B3GALT1 HMGCL NBPF8 TRAF5 SLCO2B1 SEMA3C PDXP SLCO1B3 THUMPD1 PARS2 ZNF425 THNSL2 LCN10 MCL1 CHSY3 THTPA SLC1A3 TMEM187 NEU4 APBB3 GNPDA1 LEPR ZNF492 ADH6 OPRD1 DNAJB9 LAP3 PCDHGA10 C3orf18 DDIT4 PPP1R14B CTNNB1 CFAP184 TAF9B GPR63 CHRM3 AMACR STARD4 BGLAP HPRT1 MBD2 RHOBTB1 EPDR1 AKR1C1 HAX1 FSCN1 F5 BTF3 SLC22A7 TRIM50 ISX PBK SLC4A4 MISFA CAVIN1 ECE1 STARD5 PLSCR4 TMPPE PDIA2 IGFBP3 NPIPB13 DKK3 RAB11FIP1 TNNT1 LOX LEF1 CDKN1C IL17D MMP11 SLC38A11 COL7A1 TPH1 IL11 FTSJ1 ZNF813 RUSC2 HMMR PHKA2 TGM2 GAREM1 DNAJC30 SRPX2 LSMEM1 PRRT1B MAP3K14 CARF MAMDC4 NFKBIZ GBA1 CHAC1 LRP8 C8A ZW10 ZBTB16 NPIPB11 GOLGA8N TNFRSF11B RIPOR3 ROBO2 ALDH18A1 ZNF134 ERO1B CREB3L1 GDF15 ARHGAP29 LOC102725191 RAB27A EXOC4 TNFRSF21 MAMLD1 ZNF429 STRIP2 CEBPB PRMT6 NQO1 CKM LBHD1 CARMIL1 GPR161 SYT15B ARL5B SYNM MDM2 FIGNL2 CEBPA HIF1A CLDN2 CCDC71L NKD2 NES TPM4 SLX1B S100P FXYD2 GP1BB CDK14 KCTD6 FAM3C GPX8 SLC51B SCG5 BIVM-ERCC5 STIMATE-MUSTN1 MKNK2 INKA2 C2orf72 NPIPA1 SLC43A3 PCDHB11 MAFF FYB2 RELL1 PLD5 UGT2B11 RARB ACTN2 BICD2 TOMM22 SYNPO2 SLC6A13 CABLES1 AREG COQ10B SPTLC3 SMN2 TBC1D10B ITPR1 EHHADH LRP2BP NR1H4 PLIN5 PRSS3 SUSD1 HSF4 SMAP1 COL26A1 RAB8B IER3 SPRY2 SLC25A43 PPP1R2 TMEM106C TERT GPAT3 LFNG BICDL1 ABHD16B LRRC31 AVPI1 A1BG AHSG UNC93A BHLHE40 PCOLCE2 SARDH SHISA8 CDRT4 SERPINB9 RBP4 ERN1 SNX10 PROCA1 GUCY1A1 MEIOB G3BP2 OVGP1 RHPN1 SLC16A12 LCN2 PHLDA2 PLPPR5 NTN4 HPF1 SAA4 AKTIP SSTR1 PALM2AKAP2 FLI1 TGM1 RAB26 IFITM10 ZNF267 KNG1 C1orf210 ITFG1 ITGAL SEL1L ZNF28 CADPS2 DR1 MCIDAS TSPAN15 SLC9A3 ACSS2 MPZ LSM11 TMEM64 GNRH1 HEY1 CMYA5 CCSER1 FOXP2 CHRNA5 ADH4 ARG1 ACSL4 MLXIPL PCDHGB4 MCTP1 P2RY1 SERPINE1 SLC7A6 GAD1 TMPRSS2 SEMA3D NUTM2A ACAD11 SERTAD1 TLCD4-RWDD3 SLC6A12 AMMECR1 MYCN FMNL1 LDAH KRTAP5-1 CRKL ZNF629 TNFSF12-TNFSF13 UGT2A3 DCPS PSD4 ARHGAP11B CPS1 SLC17A2 PLPP3 TRIOBP DOCK5 ADAT1 INHBE PIWIL2 NPIPB4 TGFBR3 NPIPA5 MYO1G PLIN2 PLPP2 SYTL2 HCAR2 MORF4L2 ZNF704 TEN1 KHNYN SDF2L1 LOC102724560 EFNB2 FAM32A GFOD1 ADCY10 PIRT AGR2 PRELID3A PLBD1 ARL14 PAG1 FOXQ1 ELK3 PITPNM2 RAB12 MORN2 ALDOC ABITRAM JUNB SCART1 ATP10D ODAM SORBS1 GLUD2 PTX3 EPHA6 SH3RF2 ADAT2 CRYL1 SPATA6L HACD1 SEPTIN5 ISM1 HSDL2 MAT1A FREM2 ELOVL5 IGF2 MBTPS2 CFL2 PHLDA1 MORF4L1 MARCKSL1 IDUA SPOCK2 TSPAN8 FAM241A KBTBD3 LYZ SLC6A19 NPPB B3GNT5 BAIAP2L2 NICN1 GANAB CDK3 TAF4B FOXN3 CPEB4

Column: JCMM-28-e18017-s002.xlsx-RNA-seq_analysis_data-Unnamed_8
Genes (718): INHBE PLSCR4 SPX EGLN3 RAB26 MCIDAS NAB2 CARMIL2 ORM1 OSR1 FGB ZNF629 FRRS1L P2RY1 SLC35F5 SCGN SPOCK2 MAT1A ZNF429 NPIPB13 HKDC1 LYZ CCDC71L SLCO2B1 UNC5CL SERPINB8 SLC38A3 MMD ORM2 GAREM1 UGT2B11 DCAF6 TNNT1 MSANTD3-TMEFF1 KHNYN RAD23A ACSL4 IL17RD PBK FIGNL2 POU2AF1 ACAD11 NUDT4B EML6 C11orf71 PLPP3 ARSB DHFR2 ATP2B2 ZSWIM5 BGLAP ISM1 AKR1C1 C1QTNF12 NEK11 HCAR3 MEIOB UGT1A1 TM4SF1 SERTAD1 ISCA1 SLC9A3 ARHGAP29 SERPINE1 PLEKHB1 NPIPB12 ELOVL5 STIMATE-MUSTN1 MT-ND3 STARD5 CDKN1C KCTD18 LDHA ITPR1 BORCS7 SLC23A2 NAALADL2 TSPAN15 ANKRD13D ERN1 EPHA6 FETUB ZNF624 MKNK2 JUNB HS3ST5 CRKL CREBL2 KLHL29 SCG5 IGFBP1 SDF2L1 FXYD2 ALDH18A1 EXOC4 DOCK5 RAB27A GADD45B PRSS3 MDM2 INPP5A SCN2B DEFB1 ALDH9A1 ZNF267 RNF103 CDH6 TMEM106C AKTIP SYNM AHSG SEMA3C RELL1 STARD4 KBTBD3 PWWP3B GPX8 ALDH1B1 TRIM50 NECAB1 TMEFF1 C2orf72 RUNX2 ERV3-1 SCARA3 PCDHGA10 PTPRU CD14 SEL1L IL4R PLBD1 CRYL1 KIF1C EIF3F SAP25 DCPS ROBO2 RIPOR3 DSC2 BCKDHA FRMPD1 MEF2B HAX1 NLRP1 HPGD SLC43A3 NFKBIZ PRR18 SLC4A4 MFAP4 PRRT1B TNFRSF21 PCDHGB4 OPN3 SMIM31 SAA4 MST1 CHSY3 MYH3 HEY1 BAIAP2L2 NPM2 ZBTB42 LPAR3 CNIH1 ADCY10 TMEM64 HPF1 HSDL2 ANKS4B TUBB3 CPEB4 TRHDE CREB3L2 SCART1 NBPF8 SMAP1 HFE SLC7A5 SLX1B ADAMTSL4 PLPPR5 FBXO4 ZNF704 CCNB3 PDIA2 CORO6 IL17D ABCA5 MISFA CFL2 GTF2H3 DNAJC25-GNG10 ZNF425 HTRA1 SLCO1B3 NPIPB4 ARL14 PHLDA1 MGAT4A CLDN14 SLC25A18 KRTAP5-1 RHOBTB1 SRPX2 HMMR SPATA6L FOXN3 EFNB2 SLC6A19 TMEM200A TIPE3 OVGP1 RBP4 NQO1 SLC51B TGM1 METTL24 MCFD2 TESC SARDH SH3RF2 C8A GDA EPDR1 DNAH6 TSPAN8 TLCD4-RWDD3 MIGA1 UGT2B15 TGFBR3 ACSS2 HSF4 RADX PROCA1 FNDC10 FOXQ1 USP11 FTSJ1 MAFF TCIM AKAP3 ZNF134 GGT5 CHAC1 LEF1 TRIB1 GPR63 PARS2 ZCCHC3 HPRT1 NPIPB11 HOXD1 MPZL3 SMIM32 ZNF596 CDH7 ABHD16B ERLIN2 ALDH5A1 GP1BB DNAJB9 KNG1 C17orf58 CDH10 NIPSNAP3A HJV PRMT3 SORBS1 PRRG2 TMEM52 FSCN1 MAP2 GOLGA8N B3GALT1 LSM11 PIWIL2 TNFRSF11B CXCR5 FERMT3 SMN2 RHPN1 ARL5B HDGFL2 GFOD1 TMEM265 PDXP TANC2 PSKH1 SNCA TVP23C-CDRT4 ADH6 RPL22L1 MYORG SOX12 REEP6 TMED6 SPRY2 CDRT4 FYB2 EPB41L4B CACNG4 PITPNM2 KRABD2 ODAM CDK19 LRATD2 PIK3AP1 RASGEF1B IGF2 GAB2 KITLG ZBTB12 C9orf78 SYTL2 CCND2 FAM32A NPIPA1 PLA2G15 IER5L G3BP2 SPIRE1 CDK14 MMP11 MORF4L1 HHLA2 KIF7 SLC22A15 NEU4 ADH4 TNFSF12-TNFSF13 ADAMTS9 HAUS2 ECE1 PLIN5 LRRC31 HCAR2 SLC6A13 CMYA5 CANT1 MICU3 SH3BP2 RIMKLA SEMA3D PTCH1 NBN INSIG1 LOX UHMK1 WBP11 AMACR ELK3 PAG1 ID2 ZDHHC11B NHLRC1 TEN1 ARHGAP11B SPSB2 LSMEM1 KCTD17 ATP10D GNPDA1 GNRH1 AMIGO2 GASK1B MSMO1 LBHD1 CREB3L1 SYNE3 VWA5B2 NPIPA5 JOSD2 BICD2 MORC4 PPP1R9B C17orf113 MBD2 IGFBP3 CADPS2 SUSD4 HS6ST2 DDIT4 AGR2 FBLN5 LRP2BP DACH2 HTATIP2 TMEM187 FGF2 CHRNA5 FBN1 ZNF616 NPIPA9 SYT8 GAD1 ARG1 STC2 SUSD1 NR1H4 PCYT1B MAMDC4 DNAI4 ISX SPTLC3 ITPRIPL2 THNSL2 NTS HMGCL NPAS1 EHHADH CYP3A7 NRXN3 PRMT6 LFNG FZD4 HSD17B2 INKA2 EGR1 GDF15 NPW RAB12 RAB8B RAB2B HCN1 FMC1 SETBP1 ZBTB16 SULT1E1 TNFRSF11A SCCPDH PIRT MYCN LRP8 FREM1 GPR160 NUTM2A UBAP1L COQ10B TMPRSS6 C1orf210 GCC1 TMPPE NEURL1B GALNT13 SLCO2A1 ALB SHISA8 PTPRQ NKD2 PCDHGB5 MBTPS2 PLA2G4B ZMYND15 GATA6 RASSF10 AMMECR1 KRT17 S100P RAD50 VAMP7 GADD45G GCH1 COL7A1 MORF4L2 PAPSS2 ABCA2 B3GAT2 TPH1 PPP1R2 RFX6 PLPP2 GANAB THTPA TRIOBP IDUA CCDC80 SERPINB9 MCL1 SYT17 SLC38A11 EGFL8 LDAH PCDH7 ZNF664 IFT172 CABLES1 CPB2 UGT2A3 RARB GLCCI1 TMEM97 TBC1D10B PLIN2 CYP2D7 CARMIL1 GBA1 MCTP1 TRIM6 PHLDA2 WSB2 PCOLCE2 PALM2AKAP2 FAM241A DKK3 EHBP1 SERPINI1 SLC7A6 CARF LCNL1 MPZ CCDC163 PAQR9 GPAM LEPR NKD1 SLC22A7 CHST14 MAPK6 BICDL1 NUTM2D BTBD19 SOWAHB TSC22D1 APBA1 C6 HLA-F GLE1 B3GALT4 CRACD THUMPD1 FOXP2 ANGPTL8 ADGRL3 APBB3 ZNF883 SLC16A12 NES CD55 WWC2 CEBPA IGFBP4 BTF3 LIPG PHKA2 ATF3 LCN2 CAVIN1 IFITM10 LIF TOMM6 GPAT3 RORA SLC25A43 PRDX4 CGA HIF1A TMEM278 CPS1 SNX10 SSTR1 MYO1G FAM3C PRG2 CCSER1 SYT12 PSD4 IL12A CSF3R MPZL2 SLC6A12 SLC17A2 FAT1 SLC6A9 TMEM243 AREG GPR161 ABITRAM MARCKSL1 ITGAL NPPB KIF21B PRELID3A PLD5 DOK7 ADRB1 CLDN2 PCSK9 HAL DNAJC30 AVPI1 TCTA PRG4 COX14 PTX3 COL26A1 TERT USP27X SH3RF3 CXCL8 RPP25L LYRM4 TOMM22 CKM GPT PHYH MMP15 FOXP4 F12 NXPH4 ITFG1 TMEM129 TF MAMLD1 KCTD6 TIMP1 R3HCC1 A1BG MEX3D SYNPO2 PPP2R5D PLPPR1 PLK3 NT5E ADPRHL1 DCTPP1 UGT2B10 TMPRSS2 SCN1A C3orf18 SEMA3E CFAP184 GLUD2 VN1R1 FKBP9 LPIN1 POLR3G FMNL1 IER3 CTXND1 PDK1 ERO1B IL11 SEC16B ALDOC ZNF492 SIM1 B3GNT5 DR1 FABP5 MVD ID1 ADAT2 CHRM3 SERPINA7 CRYZL2P-SEC16B NTN4 ACTN2 TMPRSS9 OPRD1 DOK6 LAP3 TAF4B DAB2 SLC16A6 FREM2 PCDHB11 KIAA1614 ADAT1 SLC25A25 BHLHE40 ALS2CL STRIP2 TAF9B ZW10 TRAF5 AK3 FAT4 AADAC MMP16 MAP3K14 MAML3 SPAG1 FLI1 KRT23 SULT1A3 HAS2 UNC93A PPP1R14B SLC25A27 LCN10 APOC1 F5 NICN1 RUSC2 GUCY1A1 HACD1 CEBPB ZNF28 TPM4 BIVM-ERCC5 CTNNB1 DNAH17 CDK3 MBNL2 COLGALT2 MYO16 SLC1A3 TGM2 ZNF813 SLC39A4 MLXIPL TRIM15 MORN2 TGFB3 FXYD1 ITGA2 RAB11FIP1
